Gene lists read by software from the paper's tables and supplementary files (Rummagene). Names were converted to human gene symbols, whatever the organism studied; row order is not kept.

Genes (8): C6, C5, CD2, CD4, SLC25A5, C4A, CYRIB, CD6
Column: pone.0119167.s004.xlsx-Table_S2-NLI1
Caption: Data on patient demographics and of all study assessments.The top row contains the descriptor of each of the assessments. The rest of the rows of the table contain the assessment data of each study participant.(XLSX)  Click here for additional data file

Genes (8): C5, C4A, SLC25A5, CD6, CD4, CYRIB, CD1A, CD2
Column: pone.0119167.s004.xlsx-Table_S2-NLI2; pone.0119167.s004.xlsx-Table_S2-NLI4

Genes (8): C4A, CD2, CD1A, CD6, CYRIB, C7, SLC25A5, C5
Column: pone.0119167.s004.xlsx-Table_S2-NLI3

Genes (8): C5, SLC25A5, C7, CD2, CD6, C4A, CYRIB, CD4
Column: pone.0119167.s004.xlsx-Table_S2-NLI_BL

Genes (8): CD6, C4A, SLC25A5, C5, CD1A, CYRIB, C6, CD2
Column: pone.0119167.s004.xlsx-Table_S2-NLI5

Paper: PMC4372343
